Paper: PMC12519121
Gene lists read by software from the paper's tables and supplementary files (Rummagene). Names were converted to human gene symbols, whatever the organism studied; row order is not kept.

Column: pnas.2524902122.sapp.pdf-0-Gene_Symbol
Genes (11): TMC4, SOD2, PNPLA3, TM6SF2, MTARC1, HSD17B13, IRS1, MERTK, FNDC5, LARGE1, ENPP1
